Paper: PMC10712347
Gene lists read by software from the paper's tables and supplementary files (Rummagene). Names were converted to human gene symbols, whatever the organism studied; row order is not kept.

Column: ijn-18-7417.nxml--Formula
Caption: the properties of RPG-loaded LNHs; EE% (coded as Y1) and Q12h (coded as Y2), **Table 2**  The Observed Values of % Encapsulation Efficiency and % RPG Released After 12h of the Studied LNHsY1*F1F2F3F4F5F6F7#F8
Genes (5): ATP5PF F2 F3 F5 F8
